Paper: PMC7892337
Source: Rummagene, which extracts columns of genes from supplementary tables. Genes are given as human symbols even where the study used another organism, and not in the table's order.

Column: 41388_2020_1595_MOESM4_ESM.xlsx-Table_S1-Supplementary_Table_S1_List_of_significantly_downregulated_genes_targeted_by_miR-509-3p_or_miR-509-3-5p
Caption: that was highly expressed in NC mimic-transfected cells (Fig. 4B, D and Supplementary Table **S1**)  Supplementary Table S1
Genes (29): TDG TTL YWHAG TNKS2 ARHGAP1 UHMK1 CHCHD6 RAB5C NNT RAC1 ARPC5 DDAH1 OSBP ZSWIM6 YAP1 NTM PISD SF3B4 PRKACB RNF4 PAK2 GMFB OSTC CRIM1 FRMD5 OPN3 CDK17 VKORC1L1 SLC37A2
